Paper: PMC7679990 (part 1 of 4)
Gene lists read by software from the paper's tables and supplementary files (Rummagene). Names were converted to human gene symbols, whatever the organism studied; row order is not kept.

Column: 13073_2020_799_MOESM4_ESM.xlsx-genes_in_clusters-Unnamed_1
Caption: between HCA and pediatric BM (see Additional file 1: Fig. S2e and Additional file **4**)  Additional file 4: Table S3. Supporting information related to scDD analysis. Cluster membership is indicated for significant genes from leukemic vs. pro-B comparison (against adult and pediatric BM cells), and from drug vs. ctrl (DMSO) cells in the ETS-inhibition experiments carried out in E/R+ REH cells. Includes statistical summaries for cell state comparisons related to Figs. 2 and 5
Genes (20): SLC39A3 CD63 HCST LY6E RILPL2 PTPN6 ICAM3 ANKRD28 JCHAIN TUBA1A TPI1 CYTL1 RAC2 SRGN OCIAD2 PLAC8 FXYD5 ARPC1B NICOL1 GRN

Column: 13073_2020_799_MOESM4_ESM.xlsx-genes_in_clusters-Unnamed_2
Genes (31): MAD2L2 HMHB1 MPPED2 SUSD3 VDAC1 SLC44A1 TIFA SIAH2 MPP1 CD9 GADD45B MT1X CD38 GADD45A CMTM7 WTAP IGLL1 MND1 CARHSP1 SF1 TLE4 CYFIP2 VPREB1 SOD2 TOP2B FHIT AKAP12 CMTM8 REXO2 VPS26B ATP1B3

Column: 13073_2020_799_MOESM4_ESM.xlsx-genes_in_clusters-Unnamed_3
Genes (87): HLA-DOA TGFB1I1 CPNE2 WSB1 HLA-F EXOC7 ATF6B ISG15 CMTM2 TRAF3IP2 NRN1 CD27 CIITA SMAD1 BLCAP GIMAP4 RNF213 STK32B SLC35E3 CHD7 PRKCB HBA1 DHTKD1 MX1 ALOX5 SEMA6A WFS1 MACROD2 INKA1 HBA2 CCN2 GRINA IFI35 PTP4A3 FADS3 ERV3-1 FCGRT SHFL PIK3C3 EIF4A2 LCN8 TERF2 PRX DIPK1B MYO10 TMED6 LPAR6 ARL11 CBFA2T3 LAIR1 HAP1 PHYH SHISA5 WASF2 STAG3 FUCA1 HDAC7 ITGA6 INTS3 MME NPY HBB FYB1 WBP1L ERG JUP IRF7 ARHGAP29 AP1B1 GNG11 SOCS2 LILRA2 IRAG1 CSRP2 PYHIN1 TSPAN7 PTK2 CIAO3 TCFL5 DENND3 CFAP251 MILR1 BTK SLC27A3 H1-0 BTN2A2 PCLO

Column: 13073_2020_799_MOESM4_ESM.xlsx-genes_in_clusters-Unnamed_4
Genes (42): TPP1 GNA15 VAMP5 LAPTM4A MDK DRAM1 NEGR1 CMTM3 PSMB5 VGLL4 ARMH1 HSPB1 SLC75A1 IFITM2 SSU72 GSN CORO1B LST1 EMC10 HACD1 BST2 BNIP3L RHOC LYL1 CD99 SAT2 MSN CLIC1 ZNF580 AIF1 TFPI EGFL7 GPX1 CEP68 HHEX SCAMP2 MYADM SAMSN1 RFLNB MAGED2 TGFB1 HEMGN

Column: 13073_2020_799_MOESM4_ESM.xlsx-genes_in_clusters-Unnamed_5
Genes (24): GPSM3 HLA-DQA1 LTB POLD4 ARID5B AKAP13 VASP BANK1 PIK3IP1 RHOF ACAP1 CNN2 RNASET2 AKNA SMAGP TAPBP CYTH4 RNH1 EMP3 SQSTM1 ATP6V0E1 BIN1 CHCHD10 HLA-DOB

Column: 13073_2020_799_MOESM4_ESM.xlsx-genes_in_clusters-Unnamed_6
Genes (55): NAP1L1 HINT1 COXFA4 EIF3M ACTN1 KLF3 C12orf57 LITAF SLC25A5 ESD SEC61G UQCRH VIM CLEC11A MZT2B KLF10 JUND PKIG EID1 AMD1 LAT2 RASGRP2 MACROH2A1 UBE2J1 ZNF22 ITM2C LSM7 DONSON IGFBP7 ATF4 SEC63 ATP5MJ AP1S2 LDHB ATP5F1C GYPC NDUFA1 MSI2 ADA PDE4B ITM2B NENF SNRPD2 ODC1 AP3S1 BCLAF1 RSL24D1 RBM3 SERP1 KLF6 TMEM123 PRDX6 ARRDC3 BCL11A TBCA

Column: 13073_2020_799_MOESM4_ESM.xlsx-genes_in_clusters-Unnamed_7
Genes (18): BCL7A TCL1A HLA-DMB TCL1B ORAI2 CD52 TLE1 PCDH9 H2BC12 CD79B HLA-E HLA-DQB1 TXNIP ISG20 HLA-DMA H2AC6 PPM1K CD19

Column: 13073_2020_799_MOESM4_ESM.xlsx-genes_diffArrest-Related_to_Figure_3_Genes_related_to_proB-like_differentiation_state_of_the_leukemic_blasts
Genes (95): LYN CCDC69 NSMCE1 PTPRCAP ERP29 IGLL5 ZEB2 PCGF5 FBXO25 ITGAE IRF4 LIMD2 DDX54 GLO1 RUBCNL HIP1 TAX1BP3 C12orf75 RIPOR2 TERF1 DTX1 TFDP2 ODC1 LDLRAD4 APBB2 PRDX2 DBI HSH2D TP53I13 BACH2 AEBP1 CORO1A ABHD15 CDKN2D HRK VAMP8 ZFP36 LSP1 PTPN2 CCDC112 RHOH AFF3 ANTKMT LAMP5 FCRLA SYK KLF2 DSTN CD38 TBC1D1 CDC40 PDLIM1 RGS2 STRBP STIM2 BLK MYL4 CDC25B CD72 GLUL PPP1R14A UCP2 YPEL5 SPINT2 VOPP1 CLMB ANXA2 APLP2 CXXC5 CHP1 PTPRC CD37 OGFRL1 MTPN CAMK2D NCF1 WASF1 PLEKHA2 IFNGR2 MAPRE1 HERPUD1 CFAP73 TMEM131L HCK GCHFR CHLSN NIBAN3 JUNB SPIB PPP1R2 PIM1 CYB5R4 P2RX5 PIM2 STX7

Column: 13073_2020_799_MOESM4_ESM.xlsx-genes_diffArrest-Unnamed_1
Genes (139): COMT MYLK PEBP1 ZCCHC7 TKT TSPAN14 EGFL7 JUP RTN4 PBXIP1 PPP1R18 RTN3 PTGES3 SOD1 CDCA7L LTB CSRNP1 RCN2 PLSCR1 ALOX5AP GUK1 MDK IFITM3 PYURF REL AIF1 GPX1 DNTT ETS2 FHL1 CLEC2B FXYD5 JAK1 OSTC PSMB9 CANX GLRX FKBP1A TCEAL8 MLXIP SNX2 ANXA7 MAGED1 IMPDH1 SMS LEF1 PDIA6 NRIP1 ELK3 ARL6IP5 ARMH1 SVIP PPP3CC IRF1 FKBP8 TSC22D4 GBP4 HHEX EBPL MTDH IER2 KRTCAP2 CACYBP STAG3 VAMP5 SCCPDH TMED2 UBL3 LST1 LAIR1 CDK6 HPCAL1 SOCS2 SH3BGRL3 MGST2 NR3C1 MYL6B EIF1AY SSBP1 EIF4A1 TMEM59 LRRFIP1 CD34 GSN GNG11 ST3GAL1 FNBP1 SPRY1 MEF2C CYGB CFDP1 MTF2 PYCARD ERG TTC3 PAG1 SERPINB1 CBX5 ACSS1 NASP ZFP36L2 RANBP1 MDM2 TXN GSTP1 DCK ABRACL CALCOCO2 HPS4 XBP1 TCF4 SYPL1 MGMT RNASET2 SSR4 CALHM6 APRT TSC22D3 PARVG XRCC6 ENO1 GIMAP2 TP53INP1 NDUFB11 PHB1 FERMT3 NIPSNAP3A CKLF RPS4Y1 NPY DUT THOC7 SEPTIN9 CMPK1 ENG SYNGR1 RABAC1 NDUFB1 PAFAH1B3

Column: 13073_2020_799_MOESM4_ESM.xlsx-genes_diffArrest-Unnamed_2
Genes (10): GRN BCL7A TCL1A OCIAD2 RGS19 CD19 MARCKSL1 JCHAIN PPM1K PCDH9

Column: 13073_2020_799_MOESM4_ESM.xlsx-genes_diffArrest-Unnamed_3
Genes (40): TLE4 ITM2B VPS26B LAT2 SLC44A1 BCL11A SUSD3 PDE4B KLF3 ATP1B3 PLAC8 FHIT SELENOF MT1X SOD2 KLF6 GYPC NENF HMHB1 RASGRP2 GADD45A KLF10 CD99 IGFBP7 AKAP12 TMEM123 TOP2B ESD AP3S1 ZNF22 PRDX6 AMD1 ADA MND1 ANKRD28 CLEC11A LITAF SEC63 SIAH2 ACTN1

Column: 13073_2020_799_MOESM4_ESM.xlsx-TBL_early_vs_HSC-gene
Genes (696): ASAH1 RPL3 LRMDA CCDC12 HNRNPM ADD3 PSMB10 SELENOP MYO1G HSPA8 CFL1 PPP1CA CD53 MYL6B PAK2 RPLP0 MAZ ACSM3 CD59 PCM1 DSTN IFI6 ARPC1B TMEM263 NDUFA2 LSP1 MIDEAS LIMS1 IRF2BP2 CCT4 ANKRD11 CAMLG SMIM14 PLP2 GUK1 AFF3 SASH3 TESC SUN2 HPGDS ICA1 RPL13A FAH RPL13 PIK3AP1 RPL7A MCL1 RPS18 ARPC5L CD74 HLA-DMB AGPS RPL37 REEP5 RACK1 MLLT3 PCSK7 GATA2 PBX1 TMSB4X ARPC2 FXN ACP1 RAB13 ANAPC16 CALCOCO2 UPF3A RPL22 CLEC11A CPNE1 RPS15A ARGLU1 SEPTIN7 TSPO UBE2J1 SERPINB6 RPL38 ANGPT1 IL1B S100A4 ANXA1 RPL36A SEPTIN9 BLNK TPM4 SEC61B HEMGN HLA-DPA1 RGS1 PIM3 TAGLN2 EBF1 MYL12A CTSG RTN3 ARPC3 IDS TLE5 KRT18 CAT PPP1R2 TERF2IP RPL39 ARPC5 NFKBIA SERPINE2 EMB NDUFC1 SERPING1 RPS4X LST1 HLA-DRB1 SELENOT NDUFA1 SMARCE1 NHERF1 PTMS RPS29 IMPDH2 CCDC107 TPT1 MLXIP CALM1 JUN LCK TOP1 PYGL TUBB RNASE6 PIK3R1 CD3E CPXM1 MDK PSMB4 SPCS1 UBE2D3 LRRFIP1 MDM4 CD34 CREG1 PSMB3 EVL RBM39 RPL8 NFKBIZ RNF24 PNISR ARRDC2 LRRC26 BLOC1S1 SSB UBASH3B BEX3 TAF1D EPC1 RSRP1 YBX3 ACTR2 CKLF RPL10A CCND3 RPS3 IER2 ATP5PB TUBA1C FTL C6orf62 RPL18 NRIP1 EGFL7 LY86 APLP2 CD47 SH3BGRL3 CYBA TM7SF3 CYFIP2 TRABD CST3 VKORC1 EIF3E LCP1 MPC2 VAMP2 RPS27 ARPC4 GDI2 HSD17B11 GNA15 VAMP5 LPXN NME4 TRIM22 HERPUD1 UBC DNTT TMED10 COX6A1 JCHAIN TSC22D3 ANKRD28 MOB1A PTMA CDKN2D KRT10 TTC3 PPA1 FXYD5 CEBPB SGSM3 CKS2 MT-CO1 RPS15 AFF1 HCST IGFBP7 GPX1 WASF2 SARAF SOX4 RPS20 MATK CAPG CD79B SSBP2 BCL11A KMT2E AMD1 RPL15 RABAC1 VPREB3 RPL41 TMEM14C SLC25A3 AVP YWHAB DBNL BUD31 ATP5MC3 RPS6 EZR ARL4C GNAS CD48 COX6C GRK2 ABI1 SLC25A5 SAP18 NGLY1 RPS3A RPS24 TOP2B STING1 CLK1 OGA IL2RG EIF4B TFPI RPS5 RPL14 STRBP RPS27A RPS8 ATP6V1H TRIR TXNIP CBFA2T3 ATF4 BEX2 SNRNP70 RCSD1 FLT3 RUNX2 MGST1 CYRIB MYLK RPS12 ENO1 DCK CD96 EEF1B2 CLDN10 RCN2 RNASET2 YWHAZ RGS19 HTR1F ACY3 UBE2L6 ARRDC3 BST2 SUMO1 RGS10 MEF2C NCOA7 TP53INP1 HMGB1 RPL31 RBM25 UBE2E2 LAPTM4A RASGRP2 FIS1 LTB CD37 NPR3 RPS14 CYTH4 CPA3 ARL2 YPEL5 ISYNA1 POLR2J3 CAVIN1 BTG1 RPS9 ATP5F1A C1orf21 IKZF1 NPM3 SREK1 CD22 SELENOH TRAM1 RPL35A CMTM7 LAMTOR1 RPL24 RPL29 TM4SF1 AK2 MAP1LC3B RPL4 CD99 RPS21 RAB11FIP1 DDX17 TPI1 C9orf43 ATP1B1 HPS4 PRELID3B NFIA MPO LGALS9 RNASEH2B ROCK1 H3-3B DDX5 FAU MEF2A PSMA6 NCF1 TMEM205 TMED3 HNRNPA1 NAA38 RPL9 SRP19 CD151 NPM1 CD63 TLE4 RPL12 RPL26 LEPROT BEX5 PSMB8 RCN1 RPS7 S1PR4 HOPX COX8A COPZ1 TPM1 LY96 PPIA EIF3F STK17B RPLP2 FUS SEPTIN1 BEX1 IL18 DPP7 IFITM3 UBE2N ITGA4 HMGN3 S100A6 UROD MSRB3 REPIN1 PNN HIF1A CMTM6 DUSP23 TBCD RBM17 SIL1 CYBC1 PPDPF CMBL PLD4 CALR MGST3 CYTL1 SLC40A1 GNG2 PPIB NR3C1 RPL36 PKIG SNRPF SLC39A3 ATP5F1E EAF2 IL7R CARHSP1 TTC7A TRAF3IP3 STMN1 CDC42 C12orf75 CMPK1 NAALADL1 FNBP1 P2RY14 KLF6 RPL6 AIMP1 SLC38A1 PRKCB SMARCA4 PPP1R18 TSC22D4 UQCC2 HNRNPA0 PSMA5 DNAJB6 FGFR1OP2 RPL10 LITAF LAPTM4B LYL1 PHPT1 SYPL1 SSH2 GABARAPL2 KTN1 ANP32A MPC1 N4BP2 LGALS3BP CSRNP1 MBOAT7 SMIM24 SPN ATP6V1G1 APBB1IP MSI2 NPW CORO1A DDIT4 COXFA4 RNASE2 SIVA1 ID2 ERAP2 LDLRAD4 EIF4A2 CXXC5 IQGAP1 ENG ADISSP SLC43A2 RHOA DBI SEC61G TESPA1 RHEX SPARC SF1 PROM1 TBCA NPDC1 ATP5MG EBPL SPINT2 RPL27A LYZ EREG NREP FOSB RETREG1 LUC7L3 RPL32 HNRNPC PRSS57 PPA2 CENPV OCIAD2 MME RPS25 ATP5F1C STRAP LAPTM5 MAN1A1 COMT PSMB9 PTPRCAP CD164 CCT8 H1-0 RPL35 FSCN1 DDAH2 ZMIZ1 ACTB ACTG1 GPSM3 RBPMS BCL2 TALDO1 IFITM2 GLRX NDUFB4 TCEAL4 PMAIP1 CPNE3 NARF ERP29 MYL6 PLEK ITGB7 GTF3A RHOC UMODL1 RPL5 SFXN1 CLU TCEAL9 MT-ND3 WTAP TMA7 IRF1 RPLP1 NAA10 ITM2A CRYGD HSPA1A EIF4EBP1 CD79A SIAH2 RPS23 ALDH1A1 A1BG PAIP2 NDUFS7 HMGN5 FTH1 PCBD1 TRA2A CTSW GALNT2 RPL30 CSF3R NIBAN3 SPINK2 IDH2 ARF6 ARHGAP4 BZW1 ODC1 MEST PAN3 SCAF11 HMGA1 BCAS4 RPL7 RPL21 SRGN UGP2 PPT1 SPNS3 B3GNT2 HCLS1 ZCCHC7 SH3KBP1 MT-ND2 SYK FOXP1 MACROH2A1 ZNF428 MYCBP2 ATP5MF ATP2C1 IGSF10 RPS19 LAT2 ELOC SCPEP1 B2M UBE2I NKG7 POMP SCAI SATB1 ADA FKBP4 RSL1D1 ITM2C FHIT FBL SRP14 HLA-DPB1 CXCR4 IRF8 COPE ZNF207 MIDN RPL37A DNPH1 TMSB10 SRSF2 HNRNPH1 TRA2B RPL23 PRRC2C CD38 ETS2 PSME2 ABHD14B TSPAN14 FBXW7 RPL11 SELENOF RPL34 PCBP2 RBM38 CCDC69 RBM3 LGMN UBE2D2 FAM117A YWHAQ TCF4 SERPINB1 POLR2G COX7B ODF2L SMARCB1 SDK2 CCDC50 IGLL1 ICAM3 MAPKAPK2 CYGB CRHBP HLA-DRA LAIR1 TYROBP TNFSF13B NASP NEGR1 MED30 NT5C3A PSME1 RBBP4 HNRNPK HSPB1 RAB32 STOM GRSF1 PPM1K NBEAL1 LGALS1 RPS2 FMNL1 MZB1 TAOK3 TBCC VPREB1 PAG1 C1QTNF4 RPL18A HSP90AB1 HINT1 COX16 EIF4G2 H3-3A PSMB1 MAP1A MED13L BEX4

Column: 13073_2020_799_MOESM4_ESM.xlsx-TBL_proBG2MS_vs_early-gene
Genes (1331): UBE2E3 MRPL51 MBNL1 DHRS7 BTG3 NASP VSIG10 CD37 GLRX3 TCP1 PSMC5 CHEK1 FDPS RPS4X NICOL1 NDUFAF3 ADI1 CCT5 RAP1B GNG11 H2AC11 DOK3 COX7B S100A4 GADD45A STK38 RPL18 TIMM10 YWHAH TXNIP BZW1 PPIH RAB5IF EIF4G2 SF3B2 POLR2K ICAM3 COMMD6 UBE2D2 GLIPR1 TOP2B FOXO1 CXCR4 LDHA MRPS21 JPT1 RBL1 SLC27A3 MAP1A TMEM243 CCNE2 ABHD3 MBOAT2 FCER1G SRSF10 HLA-DRA U2AF1 NDUFA12 ANP32A MYADM RILPL2 CNP H2AC20 NPM1 SUPT16H SSBP1 TUBA1A DHFR HNRNPAB RAD54L USP39 UBE2L3 UGP2 OXCT1 PARP1 JADE1 SFPQ NDUFB10 FRMD4B CENPA IRF8 ACTB RPL3 RPL8 FAM133B RPS21 RPS12 SEPTIN9 NPDC1 RPL39 EIF5 PFN1 SSR2 NUDT5 CTSW SMIM26 UBE2N CNBP RHOB FEN1 IL2RG PRDX5 SSRP1 FADS1 CYTH4 RBM39 RPL23 ARPC5L FH ING1 NPY IRF2BP2 RBBP4 SKA1 SMS RBBP7 H2AZ1 CENPL ELP5 PCNA GAPDH TCEAL9 DTYMK ATP6V0B MYB RBBP8 RPS25 DUSP6 MCM10 SPCS2 SELENOW DPP7 DHX15 TRIP13 CCDC81 ERGIC3 SLC20A1 NPM3 DPY30 GDI2 PTTG1 SELENOF PLD4 CBX5 MXD3 ITGAE YBX1 SRSF4 BUB3 MED10 CENPH CDT1 EIF1AY SPTBN1 TEDC2 RPL39L HNRNPD CYB5A HPRT1 ELAVL1 PIK3R1 PRSS57 RPS19 SRSF3 RHEB MICOS10 CD44 AIF1 BAZ1B UFD1 SUMO1 FYB1 AKNA TNFSF13B BCL2L12 ARHGAP11A NUP62 GLRX VAMP5 HMHB1 TFDP1 TUBA4A DRC8 NDUFA2 ATAD2 MGST2 GLRX5 MDK MRPL55 MGLL CTNNAL1 CLNS1A NABP2 CTBP2 EIF4H LMNB1 CRIP1 ACP1 PPP1CA FANCI ARLN IFITM3 RSRC2 TMIGD2 SIVA1 MYBL2 SLIRP PSMA4 TARBP1 CBFB CLIC1 SAE1 ETFRF1 RPP30 CCT7 CMPK2 CKAP5 SMC3 MZT1 LY96 TADA3 AKR7A2 BIRC5 HMGB3 ARPP21 NDUFC2 FIS1 RSRP1 REXO2 LSM5 CDCA7L DBF4 MZT2A RALY MPC2 MSH2 MME BAALC SIAH2 HPS4 EEF1A1 PSMA7 TRAM1 DYNLT1 SOD1 MCMBP ARL4C POLR2C DBNL SHMT1 ING2 GPANK1 ZNF580 HAT1 HS2ST1 TUBA1B SNRPA1 GPSM3 ADAM28 FOXM1 MRPS18C MCM6 KNL1 TEDC1 CDC6 SNRPB SLC43A2 TSPAN14 MRPL12 CENPQ PIN4 NME3 CDC25B SPCS3 PTGER4 FCGRT TSPO RPL5 RPL18A SELENOT CALM1 RHOH RPS27A CKAP2 MOB1A LUC7L3 RPS15A MRPS16 NREP PAICS LRRC26 NUDT8 PRDM2 RNASET2 RPL11 PPIG BTG1 LGMN POLD1 UMODL1 RNASE6 MT-ND5 SKP2 MATR3 TPX2 CD53 TOPORS MAZ LHPP LSM2 INTS10 TRIR RNASEH2C ITGB7 CCND2 WDR76 RPL37 FAM107B CTSC MACROH2A1 RPL35 CDKN2AIP RABAC1 MIS18A CBX3 CDCA7 HSH2D ZYX PLK4 ARPC4 IGLL1 HOXA10 SRP9 CD48 NAA10 GNG7 GAPT DYNLL1 MTHFD2 ANP32B CDCA4 BANF1 RPL14 PCBP1 MCUB RPLP1 EIF3G NFYB GNPTAB ALG5 SOD2 GMNN RSL1D1 MRPL52 BCL7B CD47 ITGAL TECR RAB37 MSH6 RGL4 NIP7 EPB41L2 SNRPC CLIC4 PACSIN2 SNRPD1 C1QTNF4 GSTP1 RFWD3 BACH2 NFATC2IP LITAF EIF2A GNA15 SSBP2 ENSA RAB11FIP1 COX6C PAX5 BARD1 HTATSF1 SRSF9 PSMB7 SUMO2 UBE2S RNPS1 SRRM2 ELOB TMEM219 DDIT4 EWSR1 PARPBP CCNG2 POLR2G STAG1 ERG ATP2A3 UQCRC1 IL3RA EGFL7 SPINT2 ELK3 NDUFA1 RPL19 RPA2 XRCC5 BIN2 SBDS RUVBL2 TMED10 EBF1 SMIM19 KIF23 UBXN4 PRC1 BAZ1A NUP54 AP3S1 H2AC6 RPL34 SYNE3 MAP3K8 SH3KBP1 HNRNPK KIFC1 RPL15 HSD17B11 OSTC EMP3 CENPM UBE2V2 DDX46 RACGAP1 RPL6 YBX3 CD52 PIH1D1 TRA2A CKS2 CYSLTR1 RPS7 ARF6 FANCG LSM6 CEP152 NELFE THOC3 SEPTIN7 DLGAP5 SNU13 NDUFA6 CFL1 HMGB1 RPS14 RB1 MMS22L ATP5MC3 PSMB3 SNX3 PPP3CC KPNA2 CDKN2A SKA2 CCDC34 CDCA5 ELP6 CNOT1 BLM RPS5 TSC22D1 THRAP3 NUTF2 MAD2L1 PAQR4 SDHA ITGB1BP1 CDCA3 IDS CMTM8 HMMR DCK ESCO2 ATG3 CMTM7 HNRNPA2B1 THOC7 PDE6D RPL38 DNTT TTF2 NCAPD3 HMGN5 UQCC3 RAD51AP1 H1-2 AKR1C3 ODC1 NSD2 ACAP1 RPL22 S1PR4 SMCO4 KIF2C DDX11 VSIR CHAC2 RPS27 TRA2B FKBP11 SMC1A DTD1 HNRNPH3 SLC44A1 PPP2CA DEPDC1B CCNB1 GBP4 WDR74 GINS2 PBRM1 FAIM QPRT IL18 E2F2 LSM14A POLA2 PDAP1 STK17B SMIM24 SRRM1 SCAI ITGB2 RTRAF HMCES NCAPG2 ATP5MF DYNC2I2 TATDN1 ERCC1 RABL6 GINS4 PPP1CC RRM1 PPP2R1A GET3 H4C3 RAD1 NIBAN3 CTSS CYBA ATP1B3 MCM2 KANK2 TMSB4X PSMD14 FAM111A HMGN2 RPL7A MTF2 PFDN5 GSTK1 KIF15 SNRNP25 NKG7 HIKESHI CST3 COX6A1 TMEM147 NCAPG SMARCB1 SMC4 EXOSC8 NDUFA11 ATP5F1B RPL10 UBE2T HDGF VDAC1 CTSD RRM2 ACTG1 MCM4 RPS28 PSIP1 RPS9 PPP6C CHAF1A INO80C MAP1LC3B SATB1 PET100 VDAC3 FXYD5 RPS3 SLC25A5 HMGXB4 H2BC15 HNRNPA3 EBP ITM2C SRGN RHNO1 ELOC CUTA COPS8 NDFIP1 TUBGCP3 RPS24 PUF60 DAZAP1 H2AX RAN PXDN AKAP12 CHAF1B NEK2 SPINK2 CD63 UQCC2 EVI2B CACYBP ORC6 NCAPD2 RPL36 FTH1 UBE2A LSM4 HIF1A UXS1 SMC2 MELK CD99 FOSB RPL31 COPS6 ALOX5AP NDC80 TMEM106C IRS2 KRR1 APOLD1 RPS11 GRINA CDCA8 TBCA RASAL3 POLR3K UBE2I HOXA9 AP2S1 COX8A NEGR1 NDUFA9 NUCKS1 ZNF704 PSMD7 PA2G4 PLEKHF2 CORO1A ERGIC1 FKBP8 CDCA2 HMGN1 GNL1 SOCS2 LTA4H MCM5 FLOT1 PYCARD IGFBP7 MCL1 EIF4E TRAPPC6A NONO PTPRE STMN1 CHEK2 HDAC2 TUBA1C DNAJB6 RPL4 ANXA1 RCSD1 TPGS2 CENPF LMNB2 NUF2 GHITM RHOF CARD19 MT-ATP6 DCP2 RUNX2 CCDC57 COX17 MT-ND2 ODF2L BRCA2 ANP32E PAG1 DUT DNAJC4 NDUFB7 TASL MT1X RSL24D1 EIF4A3 EIPR1 ITGB3BP MRPL37 COTL1 SOX4 ADRM1 IFI27L2 NBEAL1 PSMG1 TOMM40 CYTL1 POLR2I PDS5B CCT4 SKA3 C12orf57 NSL1 PSMB8 PSMC3 ENY2 CENPW BTF3 TTF1 PCNP TROAP GTF2A2 TLNRD1 HPF1 LSP1 RAD23B MPP1 RPLP0 EMC9 SEPTIN6 RBM38 SDK2 MATK BEX3 RPL22L1 TUBB4B RACK1 CDK5RAP2 SEC63 NDUFS5 RPL9 PHGDH EIF2S2 HELLS MT-CYB MCM3 MRPL14 SPN RPS18 TLE4 TP53 ARRDC3 PKM GNB2 RAD21 FMC1-LUC7L2 IL7R RBX1 RPL30 VAMP8 DPM1 MAPKAPK3 VBP1 PDZD11 GALNT14 CDK6 PSME2 ARL6IP1 TOP2A BEX2 LYL1 LGALS9 SASH3 WAPL AKR1B1 VPS29 UQCRQ PHF19 RPS6 MAN1A1 DTL RUVBL1 TIFA RAD51C RBM8A PIN1 SYNCRIP SMARCA5 HOPX CHTF18 TMED2 RMI2 ASPM HERPUD1 FTL EMD FLT3 TES SAMHD1 AARS1 MICOS13 POLR2E PIM3 HNRNPR ASF1B GPX1 SF3B4 STING1 RCN2 RPL13 CDKN2C ZFP36L1 CARHSP1 NHERF1 PLK1 CHCHD2 CEP78 FAM111B EVL ABHD14B IDI1 CYCS IFI16 MRPL47 SMC6 GTSE1 C4orf46 ALDH2 CLSPN RRP7A SNRPF SPC24 ZWILCH HMGN3 MED30 HJURP RPA3 EXOSC9 CD9 LSM7 CALM3 LAPTM5 NUDC TYROBP MAGOH CDK2AP2 PPIA E2F8 PTBP1 H1-0 CNN2 CDK1 ARL6IP6 FBXO5 CDKN3 SRRT GINS3 LEF1 KIF11 POLE3 UFC1 RPL13A TAF15 TBC1D10C KHDRBS1 POLD2 CAPG TXNDC9 ILF3 RNASEH2A SERPINB1 PBK AURKB CAMLG H2AC14 LPIN1 FAM53B RPS8 CNOT9 PLP2 JAK1 SPNS3 BBLN CRELD2 PNISR TMEM263 PPP4C RFC4 PGAM1 RPL17 PYCR2 POU2AF1 UBB NSD3 SUSD3 RFC1 ARPC5 SGO1 CTCF COPS3 SNRNP40 ACAT2 TAOK3 CHRAC1 MTFR2 HIRIP3 CCDC107 ZNF22 UQCR10 ISYNA1 RGS1 PXMP2 CTPS1 CCNB1IP1 HNRNPU SNRPG CCDC167 VPREB3 C1orf162 POP7 LAIR1 APEX1 CKS1B CENPE SUV39H2 RFC5 PSMD11 HMGA1 CFAP20 PSMD8 PSMB2 PRPF19 NUP50 ISCU CD79B RPL27 UBL5 TEX30 CASP4 MAP3K20 SLC25A11 TRAF3IP3 GADD45B TMPO NACA ERP29 HACD3 HNRNPM CCND3 PTGES3 SARAF H1-3 C16orf54 DSTN CSNK2B E2F1 SGO2 CCN2 RPS23 KTN1 CENPK CFAP68 BTG2 EBPL XRCC6 MIS12 DUSP10 ACY3 UCP2 NCAPH MTCH2 VRK1 SRSF1 SDHB DNMT1 ACTL6A BAZ2B YWHAQ PHPT1 RDX RPL36AL DEK YARS1 LST1 PCLAF TIMP1 HADH FMNL1 STK24 RPL27A KIF20B FANCA CDK2 MAD2L2 ACOT7 MNS1 TRMT112 CISD2 ATAD5 RPL28 TSPAN13 RPA1 ACADM SRSF7 JCHAIN CMC2 OSER1 TIMELESS FABP5 CD22 TRABD RPL10A SRSF2 RPS15 DDAH2 ARHGAP11B PRPS1 TBXAS1 COPE PKMYT1 OCIAD2 N4BP2L2 GMPS UBE2C CHAMP1 DDB2 NINJ1 ZWINT LRRCC1 ESD PDLIM1 RNF130 TK1 PSMC4 PSMB6 RPS3A MAP7 POC1A EIF1B DYNLT2B RFC2 LRR1 SF3A2 POLD3 EIF3E CCS MND1 DHX9 RPL26 ALYREF RPL24 MAPRE1 EEF1B2 MAGOHB RPS20 POGLUT3 MRPL23 PRPSAP1 STAG3 MIS18BP1 KIF4A MDH2 POLE2 DSN1 HSP90AA1 SMARCA4 MRPL28 RPS29 GNG5 GGNBP2 CIP2A FNBP1 EZH2 PIM1 SNX2 ANKRD28 AKIP1 BST2 RTN3 ARHGDIB H3-3A ARF1 USP1 ICOSLG TXNDC12 CHCHD3 SF3A3 ALKBH7 POLR1D ILF2 FOS CIT GLO1 SLC35E3 H1-10 CENPU YWHAE FAM43A UBA2 NAV1 DDX39A MT-ND4 HMGB2 SYNGR1 MEF2C MT-ND3 STIP1 CALM2 COL5A1 ID3 H1-4 TYMS TXNDC17 RAD51 MLXIP TCF3 RPL36A C8orf88 RAB11A IFT25 BCL2 UBE2D3 PRDX3 NAP1L4 NAE1 RAC1 TUBG1 SVIP ANAPC15 OIP5 LRRC59 KPNB1 SF3B6 RPL37A RPL35A OAZ1 NDUFS6 SUPT3H TIPIN RPL29 HCST DSCC1 RPL32 FANCB MT-CO2 MKI67 SPDL1 WTAP POLR2J HSPA8 BOLA3 CD19 NAA38 RPS2 GGH RBM17 SLFN13 PRKDC PHF5A YWHAB PSMD1 LSM3 CLEC2D CENPN HNRNPF H2AC16 ITGA4 SUZ12 DCTN3 DNAJC9 LIPA DNAJC8 TPRKB QRSL1 ARMH1 MZT2B H3-3B NDUFA5 C1orf35 CCNA2 FLI1 PPIB PRELID1 HAUS1 ACYP1 FHIT KIF22 RCC1 RPL7 MED13L SLBP RANBP1 MYL6B BRCA1 FAM162A SSR4 RBM42 ARHGDIA KAZALD1 CEP55 RPL12 HSP90AB1 PLSCR1 CD79A CD72 EEF2 KIF14 TKT PSMG2 NAA50 LBR RFC3 ZNF367 NOP53 DIAPH3 SYNE2 NDUFA3 ANAPC11 PTMA SPAG5 NDUFB3 KLF6 TUBB SHCBP1 PSMB9 TTC3 LIG1 TCF19 SNRPD3 PRAM1 TOPBP1 HYI VPS26B PDIA6 SAC3D1 LCP1 SSBP4 KDELR2 YEATS4 CKAP2L PDE7A CYC1 IDH2 EZR SPC25 GABPB1 CAMK1D MT-CO3 TPT1 FLNB SSNA1 H2AC12 H2AZ2 IMMT SRSF11 CMTM3 DNAJA1 POLR2L PPM1G RBMX HNRNPA0 CDC20 RASGRP2 TAGLN2 NUSAP1 TLE3 H2AC17 MCUR1 ARL6IP4 CCT6A H1-5 TOP1MT ISG20 TACC3 LY6E NCAPH2 RHOA BLOC1S1 PGK1 FKBP1A KATNAL1 JAML RPL41 SELL HSD17B10 RPL21 DONSON MT-CO1 CDC45 MDH1 VPREB1 CCNB2 C21orf58 NUDT21 POMP TTK PSMC3IP SLC16A1 MCM7 PTPN6 NRM PRDX1 PFKL BUB1 HERC5 DEPDC1 LGALS1 ERH NOP56 STAG2 CYB5B PAIP2 BSG HP1BP3 AURKAIP1 MDM2 PCMT1 FUS CALHM6

Column: 13073_2020_799_MOESM4_ESM.xlsx-TBL_preBG2MS_vs_proBG2MS-gene
Genes (798): PHB1 LSM2 ECI2 BEST3 FHL1 VOPP1 HINT2 CCNL1 TERF1 KTN1 GLRX5 PSMG1 CCT5 FBXO25 UBE2E3 GLRX PTTG1 PM20D2 HCK TZMP1 NPC2 UBA7 BTG2 BOLA3 NGLY1 NDUFB9 TK1 TCEAL8 SSR4 IFNGR2 IGFBP7 PSME2 RPS29 MRPL14 TOP2B UGT3A2 TSTD1 RUVBL2 PA2G4 BZW2 KLF6 RANBP1 UBL3 SYNE2 RPL41 KAZALD1 MYL6B BUB3 BLVRA TMEM106C SEPTIN6 CD55 AFF3 MIF BTK MGST2 SPINK2 SYTL1 BLNK PPIA HADHA FMNL1 ZFP36L2 PLD4 TMED2 LIMD2 AP3S1 GNB4 MED13L SUSD3 NDUFA3 TCL1B GTF3A STMN3 EZR RUBCNL MLLT11 SMARCD2 PCNA SEC11A SYPL1 ETS2 SNX2 CAMK2D DDOST AIMP1 PSME1 GRK2 CCT6A ZFP36 STX7 ARLN RPL39 POLD2 NRIP1 RPL36A OGFRL1 YBX1 KRTCAP2 PTOV1 PSMB10 BZW1 GAPDH RPL26 RPL15 LGALS9 RPS4Y1 PPM1K ZCCHC7 HSH2D FNTA ORC6 OSTC YIPF4 EPDR1 RPS8 PIM3 PHF19 GSDMD UBB MTHFD1 ATIC UCK2 CD48 RIMKLB SLX9 SATB1 CNBP STIM2 ABHD17B PDCL3 TMEM59 PRMT1 HMGB1 TMEM14C RPL32 CANX VDAC1 CD99 EBF1 MAPKAPK2 MRPS21 CAPG ODC1 DCAF12 PLAAT4 UBE2F BCAP31 PTGES3 PPP1R2 SELL FCRLA CFAP20 RPN2 GBP4 C1QBP HLA-DMB DTX1 PAICS IGF2BP2 OCIAD2 TTC3 RYBP PYM1 YPEL3 FLI1 RPS23 SMIM24 SOD1 NTAN1 VAMP5 PXDN IKZF2 LYSMD2 APRT MYL4 REPIN1 ETFB ATXN10 RPL8 TM9SF3 APLP2 PPP1R14A CD72 PTGER2 MDK RASGEF1B SLC27A3 XBP1 NUP210 MTF2 ACTG1 PTPN2 MED30 UCHL3 RAB11A DNAJA1 ANXA2 SPRY1 ARPC1B TCF4 PPT1 MS4A1 GNG7 PGK1 ACTB CHID1 CDK4 AMD1 RGS19 TOP1 KDELR2 TMX1 MT-ND2 MAP2K3 ANKRD13D CLMB CXCR4 TLE4 CXXC5 LDHA LRRFIP1 EIF3J RIPOR2 TMSB4X SYK TSPO APBB2 KGD4 CLEC14A LBH TPI1 P2RX5 PLEKHF2 FKBP3 H3-3A CCDC69 EIF1B ZNF22 SOCS2 IARS2 BTF3L4 PTPN6 BCL2L11 CALCOCO2 ATF5 HRK SPINT2 RNF138 RSRP1 GABPB1 PRDX4 DPY30 COX20 YWHAZ RTN3 ERO1B ATP6V0E2 HMGN2 ARL6IP5 FYTTD1 TECR RPLP0 SELENOW KRT10 HDAC2 RGL4 PTMA BEX3 CDC42SE2 VAMP8 PCDH9 DNTT POU2AF1 CPT1A MCM3 CD9 GCHFR WASF1 HCLS1 CYCS MYO5C GALNT2 H3-3B TNFRSF1A ID2 HMGB2 BIN1 CDKN2D RHOH CCDC28B AP1S2 RAC1 AKR1A1 RNPEP BIK RASGRP2 TCF3 HLA-B LYL1 CDKN2A APPL1 CCDC112 CD79A ASRGL1 TKT PCMT1 CCN2 LYRM1 CD69 VSIG10 PLEKHA2 CD19 XRCC6 LAMTOR4 HERPUD1 NAXE SMIM14 NMI AAMDC APOL3 PLAC8 AKAP12 RNF187 SELENOF CMC1 REL IRAG2 LAIR1 IMPDH2 FBXW7 STAG3 UBLCP1 ENG GLO1 TPM3 ACSS1 NIBAN3 RPN1 SMCO4 NDUFB1 ERG NCF1 DUT ERP29 COPS6 ADARB1 TM7SF3 PHGDH EIF4A3 FERMT3 MPST CACYBP MND1 GIMAP2 CAMK4 MRPL15 USP16 HPRT1 DSTN KLF10 EDEM1 MSL3 LY6E RPLP2 PIM1 CD96 RPS27A LITAF TCEAL9 RPS24 UBE2L6 HNRNPF PSMA6 GRN CYGB GNG2 THOC7 TMEM50A CLEC11A SORBS3 H1-10 CLEC2B HMGB3 MDM4 BACH2 C1QTNF4 FAM107B TIMM13 S100A10 H2AC17 STRBP PPA1 SEC63 SYNCRIP ATP1B3 SPG21 TSC22D3 REEP5 RPS4X EIF2S2 P4HB MARCKSL1 SPIB MYC FKBP1A SMS GSTO1 LSM6 PTPN7 SSBP1 IGLL1 PPP3CC IFITM3 IRS2 BMI1 ESD EIF4A1 LSP1 RNASET2 EAF2 TP53INP1 MIS18BP1 TRIP6 RCN2 NANS LST1 RPS12 CFL1 PDE6D POLR2I CKLF RAB34 ANXA7 SUGT1 CSTF3 LAT2 GOLM2 RASD1 MT1X ACTR2 TUBA4A BPTF PSMC3 CHST11 SOD2 RPS13 MAPRE1 SRM H1-4 NSMCE1 PSMB9 EIF2AK2 SVIP B3GNT2 DRAM2 SSR3 OAS3 RPS16 COMT ZNF101 GADD45B LEF1 MAP3K20 DAAM1 EIF1AY NDUFA11 MGMT TFDP2 RAB10 CFDP1 TPT1 N4BP3 TMSB10 IRF1 CMSS1 YPEL5 SERPINB6 PLSCR1 ISG20 NFE2L2 MTPN NELFE EIF2S3 ZMIZ1 UBE2D3 ATP1A1 PIM2 ENO1 CBX5 GNAQ MT2A NDUFB11 STT3B MT-ND4 FADS1 CTDSP1 MDM2 CENPF PDIA6 AGPS PPM1F ZEB2 ABHD15 LSM7 RANGRF ABRACL GUK1 TIFA MID1IP1 PMAIP1 KLF2 TP53I13 TUBA1A HPS4 TSC22D4 IRF4 BTG1 CMPK1 CFAP73 PAFAH1B3 CMTM3 GADD45A RABAC1 LY86 RRBP1 TLNRD1 AIF1 FKBP4 RILPL2 ARPC3 CTNNBL1 RPS19 RPLP1 HHEX OSTF1 QPRT TMEM131L CORO1A CHP1 RTKN2 JCHAIN MARCKS SOX4 TGS1 ITGAE CDCA7 GYPC ATP5MC1 SH3KBP1 STIP1 SSR2 LMAN1 UBE2N CD81 ARHGDIB MAGED1 MLXIP NOP53 TADA3 CD200 CERS2 TLE5 PDLIM1 PRDX1 HSP90AA1 HPCAL1 BCL11A JPT1 MEF2C CAPN1 DYNLT2B PCGF5 PTPRC UCP2 LDLRAD4 INKA1 KLF3 TCF7L2 TATDN1 LAMP5 PPP3CA FXYD5 PDE4B PDZD11 HMHB1 G3BP1 B2M CHCHD7 FNBP1 SYVN1 H2AC20 NDUFC1 PPP2R5C PIGP STARD3NL LGALS3BP COMMD4 IER2 DNAJC15 SSB HIP1 POU2F2 HSPD1 RPS27 MT-CO1 ATG3 EPRS1 APP NDUFS5 MT-CO3 SNU13 GIMAP7 JAK1 NAA38 POLR2F NREP SND1 PAG1 DBI MACROH2A1 NARF PDCD5 EMP3 CCDC107 GLUL TP53 IGLL5 RPL27A FHIT PYCR2 MT-CYB SLC22A16 RPS15 RNF144B CSRNP1 EBP EVI2B HES6 CDCA7L JUP CDC25B SORL1 C2orf69 ITM2B SERPINB1 SLC44A1 LYN DDX54 CRELD2 BLK DNPEP MPZL1 PRXL2A SELENOH ARPP21 FAU RFTN1 GSTP1 DCK P4HA2 NPY ANKRD28 ARPC5L TBC1D1 NME1 PYCARD ADA GNG11 APOBEC3B EBPL CDK6 PHACTR1 CCNDBP1 EIF2AK4 PRCD TCL1A APOBEC3C BRK1 NENF MT-ATP6 ACTN1 SERHL2 NPM1 LTB EPC1 EEF1A1 PYURF MDH2 BCL7A PBXIP1 TXN UQCC2 MRPS34 SYNGR1 ANTKMT FKBP8 NAE1 PEBP1 YARS1 ENDOV RAC2 RGS2 CDC40 PLGRKT GSN RTN4 TMEM123 F2R NOP56 AEBP1 MYL12A PPP1R18 HSP90AB1 LSM4 MYCBP2 PRDX2 COL5A1 SEPTIN9 SPI1 PARVG ASXL1 JUNB SCCPDH GAMT MYL12B CRIP1 RPL10 IARS1 IGBP1 ALOX5AP FAIM CD37 CYB5R4 IMPDH1 PEX2 SYNE3 DARS1 NIPSNAP3A EGFL7 RPS3 CHLSN ARMH1 CD38 CD79B RPL37 BSG TAF9 MYLK ELK3 CMPK2 RPL23A MRPS6 NAA10 VPREB3 GPX1 C12orf75 BAALC TMSB15A HPF1 DDAH2 TMEM243 TMEM87A NR3C1 IL2RG RPL18A ANXA5 JTB SH3BGRL3 MAGEF1 REXO2 TAX1BP3 VPS26B MTDH NUTF2 NME4 CD34 LCP1 SMIM19 IL7R TSPAN14 TMCO1 JADE2 ST3GAL1 SIAH2 RETREG1 TMX4 CALHM6 NASP UBXN1 CBX1 STK32B MORF4L2 PTPRCAP MKNK2 ERAP2 PRDX6 HYI

Column: 13073_2020_799_MOESM4_ESM.xlsx-TBL_preBG1_vs_proBG1-gene
Genes (546): BCL7A ANKRD28 SP100 CBX5 RABAC1 RPS13 SEC63 ID2 HSD17B11 SON DBI PRDX2 TOPORS CD53 PSMB8 PLIN3 TXNIP SUN2 H3-3B AP3S1 ARPC5 ARHGAP27 TPT1 MZT2B NDUFB11 TSPAN14 RPL39 CLIC1 CYB5R4 H2AC6 ERG RPS16 P2RY14 ADD3 MYO1C MAGED1 RPL12 P2RX5 DUSP1 RAG1 NDUFB1 FKBP8 CHD1 LDLRAD4 TCF4 SIAH2 PDIA3 CCDC85B EEF1D SLC25A6 RPL34 VPS26B HIP1 DUSP26 MTSS1 FHIT DSTN DDX5 TSC22D3 RPL36 TERF1 MDM4 CHP1 AFF3 H1-2 TAX1BP3 NRIP1 PLAC8 IMPDH1 ITM2B RASGRP2 FAU PPP1R18 CD38 GLRX RNASET2 MZT2A AK3 AMD1 JUNB DTX1 NASP PPP1R14A SSR4 GCHFR SELENOF RPS4Y1 VAMP5 ACSS1 MZB1 HNRNPH1 IFNAR2 CEBPD TOX2 EBPL ADI1 BLK CKLF AK1 NFKBID SCCPDH XRCC6 HERPUD1 DEPP1 RPS4Y2 RHBDF2 HMGN2 RPS18 SSBP2 UQCR10 DUT SUSD3 TMEM256 RPS27 NUDT1 HSPA8 HPCAL1 PCDH9 BCL11A CORO1A MT1X LTB RPL6 PIM2 ZCCHC7 TAGLN2 ATP1B3 ARHGDIB NOP53 IFT57 FBXO25 ANXA2 RPLP0 RGS19 GLUL CD19 CFAP73 NENF NR3C1 ESD NACA MTIF3 PTPRC VOPP1 SERPINB1 SEPTIN9 RPL15 CD34 SYK DCK HMGA1 RELB TP53I13 TMEM59 ALDOA TMSB10 VAMP2 NDUFA5 CALCOCO2 FXYD5 SSBP1 TCL1A SH2D4B GADD45A MICU2 ERP29 ITGAE OCIAD2 JUN SLC38A1 PRDX6 N4BP2L2 YPEL5 TMEM131L AIF1 HHEX KLF6 RPS21 MFNG FKBP1A EIF1 CD37 PYURF MAP1LC3B CD72 ABRACL BST2 PDE4B SYF2 RPL19 RPL41 AKAP12 SRSF2 RNGTT RPLP2 CCDC112 SOD2 ZNF22 CLEC11A KLF2 RPLP1 LAMP5 PTGES3 DDX54 FNBP1 MGST2 CYGB HLA-A TP53INP1 IRF1 RPL23A RPL10 NIBAN3 ATP5IF1 SH3TC1 PLSCR1 RPS15 SMAD1 ALOX5AP H2AC18 PTPRCAP CDCA7L GYPC PSIP1 ZNF428 STX7 PAFAH1B3 RGS2 STMN1 REXO2 PAG1 TMBIM6 ENO1 IRF4 LAPTM5 RPL37 ANXA7 ATP5MJ PYCARD FOXN3 ADPRM MYLK RPS14 MT-ND2 ANAPC16 RNF43 BTF3 HMGB2 RPL8 MACROH2A1 RAP1B SPRY1 GAPDH PARVG CLN8 COMT ELK3 RCSD1 MDM2 RPS8 MT-CO1 PPP1R14B XBP1 THEMIS2 CLMB UBE2J1 LIMD2 MDK TTC3 PDIA6 SEC61G UBE2B TCEAL8 CANX SLC44A1 MYL6B AEBP1 ZFP36 GUK1 ZC3HAV1 LST1 PAIP2 APBB2 RPS2 OCIAD1 PPP1R15A HLA-B KRTCAP2 TOP2B THOC7 SRSF5 PSMB9 PPP1R2 CDC40 MCTP2 MARCKSL1 RANBP1 ACTN1 SSH2 VPS28 APLP2 JAK1 RGS16 RNF13 OSTC TMEM219 GMFG STIM2 PTPN2 RTN3 RPL31 ACADM PRPF38B LYN CD74 STRBP IFNGR2 RPS11 PHB1 CDKN2D PPM1K TKT ZFP36L1 WASHC4 TBC1D1 RPS3 NSMCE1 ATP5MC3 SVIP UBE2L3 LAT2 STARD3 SYPL1 HNRNPUL1 KLF3 ARPC3 NINJ1 PRKCB HSH2D ARPP21 ZFP36L2 UBL5 DNTT NDUFA1 CPNE1 HPS4 EIF4A1 ST3GAL1 HSPB1 RPL3 MTPN IFITM3 RPS15A SMS CHLSN MAPRE1 VPREB1 WASF1 CD99 SNRPD1 MYL4 SOD1 POLA2 TFDP2 POLD4 CXXC5 KMT2A ARL6IP5 ENG LRRFIP1 IGLL5 GNG11 EGFL7 SLC25A26 EIF1AY RPL26 TSC22D4 BACH2 UPF2 MTF2 HLA-E DYNLL1 FHL1 RHOH REL OGFRL1 CD27 ARMH1 KLF10 U2AF1 ARID5A GSTP1 FAM241A GIMAP2 ODC1 SMC4 RPS3A SKP1 GRN CD9 MTDH MT-ND4 COPE HMHB1 RPS26 PFKL CD52 PIM1 ABHD15 MPP1 PDLIM1 LAIR1 RPL35A MT-ND3 CALHM6 ORAI2 GAB1 UBE2D2 CCDC191 ATP8A1 MT-CO2 JCHAIN H2BC12 ZEB2 SLC25A5 SYNGR1 TLE4 IGLL1 DNMT3B HNRNPA1 NUCB2 RPS12 VIM RPS29 UCP2 ATP5MC2 APRT IGFBP7 LEF1 PEBP1 PTMA DEK TXN ETS2 NDUFAF6 PLEKHA2 GLO1 PBXIP1 UBL3 ATP5PF FXYD2 MND1 TMEM123 MME RIPOR2 HCK VPREB3 PSAP PNRC1 CSRNP1 ZNF106 PARK7 CDHR3 TMSB4X INTS3 OST4 GAS7 RPS19 GPX4 GBP4 VAMP8 H3-3A CDC25B NUCKS1 PAX5 HNRNPM HLA-DRA HMGB1 NIPSNAP3A RTN4 GSN CDK6 ANTKMT NCF1 SNX2 JUP SPINT2 BTG1 IER2 ANKRD10 WSB1 ACSM3 SH3BGRL3 MLXIP TMED2 CARHSP1 FCRLA PTPRE CAMK2D SUPT4H1 UBA52 YWHAQ MGMT HLA-DPB1 MEF2C LDHB ADA CCDC69 BTG2 FCMR CMPK1 GPX1 RBM3 RPL7 CD79B CLEC2B EID1 PPIB PCGF5 COX6A1 EIPR1 LITAF TPM4 LSP1 SPCS2 ANP32B CARD19 SPIB PPP3CC HRK NPY CACYBP RPS24 RPL13 RPL28 STAG3 RUBCNL GSTK1 SOCS2 C12orf75 RCN2 RPS7 IFI16 FERMT3 CFDP1 SP110

Column: 13073_2020_799_MOESM4_ESM.xlsx-TBL_preBG1_II_vs_preBG1_I-gene
Genes (192): BACH2 PTPRC DSTN CSNK1E CD9 RAG2 LTB IGLL1 HLA-DQA1 MAPRE1 RUBCNL CD52 MLXIP RPS27 ACTG1 UGP2 MT-ND2 RPS29 CTSS H1-2 PHACTR1 MT-CO2 DUSP1 TMSB4X CLMB LAMTOR5 RPLP2 RPS19 TBCA RPS4X CXXC5 TRAM1 COX7A2L HERPUD1 ATP5PF TSC22D3 STMN1 ITGAE VAMP8 LSM7 WASF1 RGS2 CD55 MARCKSL1 A1BG HNRNPA1 RALGPS2 IER2 CDHR3 MARCHF1 AKAP12 EIF3D TOP2B B2M H1-10 FOSB MYB RNASET2 CD79B HLA-DMB HLA-DRB5 MYO1C RPL31 PPP1CA CD72 RPL18A GMFG RPL7 CD37 CDC25B LDLRAD4 RPL19 RPL15 RPL34 SOD2 HLA-DPA1 CYB561A3 HLA-DQB1 MS4A1 SLC25A6 SRP9 ATF4 ATP5F1A PEBP1 RPLP1 TPT1 HLA-DRB1 REXO2 HSD17B11 TAX1BP3 VOPP1 GADD45B FTL RPL35A EIF3M RPL11 YBX3 MT-ATP6 RPS12 CXCR4 MT-ND4 LY6E UBXN1 CCDC112 MT-CO3 JCHAIN RPS15A TIMM13 PLP2 FOS PPP1R14A TCF3 SPTBN1 PTMA SYK SMIM14 ARPP21 CMTM8 MT-CO1 RPS16 RACK1 ESD RPS24 JUN TIFA TRIR TSPO SARAF BTF3 DDX54 IRF8 SEC11A SPIB KLF2 ITM2C GLO1 SSBP2 BAZ2A CDCA7L LUC7L3 RPS3A ATP5F1C LYN RPL5 SH3BP5 CD74 FTH1 BTG1 JUNB CORO1A UBB VPREB1 PTPN6 TMSB10 RPS3 REPIN1 CD38 MME HSPA4 NSMCE1 CMTM7 FCRLA TFDP2 CD79A MEF2C VDAC1 HLA-DRA RPS28 LHPP CYBA PLD4 RPL26 FCRL5 CDKN2D ICOSLG ACSM3 SOX4 H2AC6 NCF1 RPL14 SMCHD1 MAD2L2 MT-ND3 SNX3 IRF4 RPS15 RPS26 CFAP73 POLD4 RBMX RCSD1 TSPAN13
